Paper: PMC7885065
Gene lists read by software from the paper's tables and supplementary files (Rummagene). Names were converted to human gene symbols, whatever the organism studied; row order is not kept.

Column: etm-21-04-09747.nxml--Gene
Caption: and reverse primer sequences that were used in the present study are shown in **Table I**  PCR primer sequencesGAPDHABCG5ABCG8SRBIABCB11ABCB4NP1CL1
Genes (5): ABCB11, ABCB4, ABCG5, ABCG8, GAPDH
